Paper: PMC8156229
Gene lists read by software from the paper's tables and supplementary files (Rummagene). Names were converted to human gene symbols, whatever the organism studied; row order is not kept.

Column: molecules-26-02969.nxml--Unnamed_2
Caption: azomethine imine 1 with deconjugated 3-enone 5a in the presence of DPEN catalyst C1 (**Table 1**)  Optimization of reaction conditions aCatalystC1noneC2C3C4C5C6C7C8C9C10
Genes (8): C6, C7, C9, C2, C3, C4A, C5, C12orf57
